Paper: PMC3539656
Source: Rummagene, which extracts columns of genes from supplementary tables. Genes are given as human symbols even where the study used another organism, and not in the table's order.

Column: fimmu-03-00403.nxml--NK_receptors
Caption: of receptors present at the NK cell surface respond to the stimulated macrophages (Table **1**)  Ligand-receptor families implicated in activation of NK cells by monocytes/macrophagesCD69CD1542B4NKG2DNKp46NKp30, NKp44NKp80NKG2A
Genes (5): CD40LG, KLRF1, KLRK1, KLRC1, CD69
